Source: Rummagene, which extracts columns of genes from supplementary tables. Genes are given as human symbols even where the study used another organism, and not in the table's order.

Genes (966): ABITRAM, ACADS, ACAP1, ACBD5, ACSL4, ACSS2, ACTR3C, ADA, ADAMTS10, ADAMTS13, ADAMTS15, ADAMTS3, ADAMTSL4, ADCY2, ADGRA2, ADGRB1, ADI1, ADK, AFDN, AFG3L2, AFTPH, AGBL3, AGXT, AHDC1, AIF1L, AIFM1, AIFM2, AIM2, AK8, AK9, AMD1, AMMECR1L, ANKEF1, ANKLE2, ANKRD13B, ANP32B, ANPEP, ANXA3, AOC2, AP1M2, AP1S3, AP2S1, APLP2, APMAP, APOL4, APOOL, APTX, ARCN1, ARF4, ARGLU1, ARHGAP5, ARHGEF33, ARID5B, ARL8B, ARMCX2, ARPP21, ASIC3, ASMTL, ASPH, ASPRV1, ATG3, ATG7, ATIC, ATL1, ATP12A, ATP5PB, ATP6V0D1, ATP6V1A, ATP6V1B2, ATP6V1E1, B4GALT2, B4GALT5, B4GALT6, BCL2, BCL2L11, BCL9L, BDH2, BDNF, BGLAP, BHLHE41, BICD2, BIN2, BMX, BNC2, BOLA2-SMG1P6, BRICD5, BST1, BTG3, BTN3A2, BTNL3, C1QTNF6, C1orf226, C2CD2, C2orf42, CA3, CA6, CABP1, CACNA1C, CALD1, CAMSAP1, CAPS, CAPZA1, CARMIL3, CASD1, CASK, CCDC146, CCDC149, CCDC170, CCDC62, CCL17, CCL20, CCNB1, CCNB1IP1, CCND2, CCNYL1, CCP110, CCRL2, CCSER1, CCZ1B, CD151, CD3D, CD3G, CD70, CD80, CDKL2, CDS2, CEACAM8, CELSR2, CENPE, CENPW, CERK, CERS4, CFAP91, CFD, CGAS, CHCHD1, CHCHD10, CHCHD2, CHD6, CHST13, CHST2, CHURC1, CIBAR1, CINP, CIP2A, CISH, CLASP2, CLCN2, CLCN5, CLEC12B, CLIP3, CLPB, CLSTN2, CLTC, CLTCL1, CLU, CMTM3, CNIH4, CNOT9, CNR2, CNTNAP5, COG7, COL11A2, COL23A1, COL9A3, COMMD1, COMMD6, COPA, COX17, COX5B, COX7B, CPNE8, CRYBG3, CSNK1G2, CSNK2A3, CSRNP2, CTF1, CTSG, CTSZ, CUX1, CXXC5, CYB561, CYB561D1, CYB5R1, CYP4F2, CYP4F22, CYSLTR2, CYSTM1, DAP, DAZL, DCTN4, DCUN1D5, DDAH2, DDT, DDX51, DECR1, DEFA3, DENND11, DENND1A, DENND4A, DEPDC1B, DHX29, DISP2, DLD, DNAAF8, DNAH3, DNAJB6, DNAJC15, DNAJC18, DNASE2, DNMT3A, DNTTIP1, DOK6, DOK7, DPH6, DPH7, DRC11, DSC1, DVL2, DYNC2I1, DYRK2, DYSF, EBAG9, EEF2, EFEMP2, EFNA1, EIF2B2, EIF3C, EIF5B, ELL3, ELOVL2, ELP4, EMC8, EML5, EMX2, ENAH, ENDOG, ENGASE, ENPP2, EPHB6, ERICH1, ESRRG, ESYT2, ETFA, EVI5, EVL, EXOSC6, EXOSC7, EYA1, F8, FAAP24, FAM120AOS, FAM162A, FAM167B, FAM168A, FAM227B, FAM241A, FAM47E, FAM47E-STBD1, FAR1, FARSB, FBXO31, FBXO36, FBXO43, FCRL6, FCRLB, FDFT1, FGD6, FGF17, FGF2, FGF7, FH, FKRP, FLOT1, FOXN2, FREM2, FRMD3, FSD1, FTCDNL1, FZD1, GAL3ST4, GALNT1, GASK1B, GBP7, GCH1, GCNT2, GDF5, GDI1, GDPD4, GDPD5, GHITM, GHRL, GIGYF1, GIMAP6, GIT1, GLA, GLI2, GLIPR1L2, GLRX2, GNG2, GOLGA1, GOT1, GPATCH2L, GPC2, GPR174, GPR19, GPR68, GPRASP1, GPRASP3, GRAMD1A, GRAMD2B, GRAP, GRB10, GRIK3, GRK3, GSTCD, GTF2F2, GTF2IRD1, GUSB, H6PD, HAT1, HBE1, HCCS, HDAC7, HEBP1, HEBP2, HERC3, HHIP, HIP1R, HMGN3, HNRNPA0, HNRNPA1, HNRNPA1L2, HNRNPD, HNRNPF, HNRNPH1, HOXB6, HPRT1, HSD17B10, HSP90AA1, HSPA4L, HTR2A, IFI27L2, IFI44, IFIH1, IFITM1, IFITM2, IFRD1, IGDCC4, IGSF8, IKBIP, IL17RC, IL18R1, IL19, IL1R1, IL4R, IL9R, ING1, INSC, INSL3, INSM1, ITGA4, ITGA9, ITIH4, ITM2A, JADE2, JAK3, JUP, KANK3, KBTBD6, KBTBD8, KCNIP3, KCNK5, KCNMB4, KCNN1, KCTD19, KCTD2, KCTD3, KIAA1217, KIF13A, KLF7, KLHL11, KLHL12, KLHL25, KLHL3, KLHL36, KLK1, KMO, KMT5B, KPNA1, KPNA5, KRABD2, KRT10, KRT13, KRT73, KYAT3, L2HGDH, LAMA3, LAMP3, LAMTOR3, LBR, LCT, LDLRAD2, LDLRAD3, LETMD1, LGALS12, LGR6, LIMS2, LINGO2, LONRF3, LPCAT3, LRMDA, LRRC26, LRRC28, LRRC41, LRRC43, LRRC61, LRRC8A, LSM6, LTF, LY6G6C, LYZ, MACROH2A2, MADD, MAEA, MALSU1, MAML2, MAML3, MAN2B1, MAP1B, MAP3K5, MAPK11, MAPK8IP2, MARCKSL1, MARVELD2, MATK, MBTPS1, MCAT, MCF2L, MCU, MED13L, MED8, MED9, MEGF10, MEIOC, MEST, METTL25, MEX3B, MFN2, MIB1, MICAL2, MIOS, MITF, MLH1, MLLT11, MLLT6, MMP15, MMP8, MPHOSPH6, MPRIP, MRPL13, MRPL20, MRPL27, MRPL38, MRPL58, MRPS18A, MRPS18C, MRPS28, MRPS7, MRPS9, MT1G, MTCP1, MTHFD2L, MTHFS, MTO1, MYCN, MYEF2, MYH3, MYH7B, MYOZ3, N4BP2, NAA50, NANOS3, NAT1, NBN, NCBP1, NDFIP1, NDRG3, NDUFAB1, NDUFAF2, NDUFAF6, NDUFB3, NDUFB9, NDUFC1, NDUFS2, NDUFS5, NECAP2, NECTIN3, NEK4, NETO2, NFATC3, NFIX, NFS1, NHLRC1, NIPA2, NKAP, NKPD1, NME8, NMT2, NOA1, NOG, NOL4L, NOP10, NOP53, NOS2, NPAS3, NR6A1, NREP, NSDHL, NSMCE2, NSUN4, NT5DC1, NT5E, NUDC, NUDT1, NUDT16L1, NUFIP2, NUP37, NUP93, NUS1, OFD1, OLFML2A, ONECUT3, OPLAH, OSBPL1A, OSBPL6, OSCAR, OXCT1, OXGR1, P2RX1, P2RY10, P3H4, P4HA2, PAFAH1B3, PAK6, PAM, PARD6A, PATZ1, PAXBP1, PCBD1, PCBP1, PCBP3, PCDH10, PCDHB14, PCDHGA12, PCDHGA4, PCDHGA5, PCDHGA7, PCDHGA8, PCDHGA9, PCDHGB2, PCMTD1, PCOLCE2, PDE5A, PDE6H, PDHA1, PDIA2, PDLIM5, PDSS1, PDXDC1, PDXK, PDZD2, PEF1, PER3, PEX5L, PEX7, PF4, PGGHG, PGLYRP2, PGPEP1, PHC2, PHYH, PI4K2B, PIK3CB, PIMREG, PIP4K2B, PKHD1L1, PKNOX2, PKP3, PLA2G4A, PLAAT4, PLAU, PLEK2, PLEKHA7, PLEKHB1, PLEKHG6, PLEKHN1, PLRG1, PNOC, PNPLA4, PODNL1, POLB, POLD3, POLE4, POLR3D, POU6F1, PPA1, PPA2, PPCS, PPIC, PPP2R5E, PRAF2, PRDM16, PRDX5, PRICKLE1, PRICKLE2, PRIM2, PRLR, PROM2, PRPF19, PRPF39, PRPS2, PRRT2, PRXL2B, PSCA, PSMC4, PSMD1, PSMD10, PSMD14, PSMD5, PSMD6, PSRC1, PTBP3, PTCD1, PTGDR, PTGES3, PTGIS, PTGR3, PTK7, PTPN13, PTPRCAP, PTRH1, PTX3, PWWP2A, PXYLP1, PYM1, PYROXD2, QDPR, QRICH2, R3HCC1, RAB11FIP1, RAB15, RAB1B, RAB31, RAB38, RAB3IP, RAB6B, RAB7A, RAB9A, RABAC1, RABL3, RAMP3, RANBP6, RANGAP1, RAP1A, RAPGEF2, RASA4, RASAL3, RASEF, RASIP1, RBM15B, RBMXL2, RC3H2, RDH10, REPS1, REXO4, RFLNA, RGPD6, RHBDD1, RIMS3, RIPK2, RLN1, RNF122, RNF44, RNF8, ROS1, RPL26L1, RPS10, RPS15, RPS28, RPS6KA2, RPS9, RRAGB, RSL1D1, RSPO2, RTCB, RTF2, S100A1, SACK1H, SC5D, SCFD1, SCNN1D, SCRN1, SCRN2, SDHB, SDHD, SDK1, SEC23B, SEH1L, SEPTIN6, SEPTIN9, SERF1A, SERF2, SERGEF, SERPINB10, SERPINE1, SERPINI2, SETD6, SFT2D1, SFT2D3, SGMS2, SGSM2, SH2B1, SH2D3A, SH3PXD2B, SHBG, SHD, SHF, SHISA4, SIGMAR1, SIK1, SKAP2, SKI, SLC17A3, SLC22A5, SLC2A11, SLC30A4, SLC35A3, SLC35E2B, SLC35E3, SLC38A6, SLC38A7, SLC39A13, SLC4A8, SLC66A1, SLC9A3, SLC9A6, SLC9A8, SLC9B1, SLFNL1, SLIT2, SLITRK1, SLITRK4, SMAD2, SMARCC1, SMIM12, SMIM17, SMIM24, SMIM3, SMURF2, SNAPC1, SNRNP40, SNRPG, SNX2, SNX24, SNX8, SOCS2, SORT1, SOX4, SPACDR, SPATA32, SPATS2L, SPCS1, SPCS2, SPIRE1, SPOCK3, SPP1, SPR, SPRED2, SPTAN1, SPTLC1, SRGAP1, SRGN, SRP54, SRP68, SRPK1, SSB, SSBP2, ST18, ST3GAL2, ST8SIA1, STAG3, STAMBPL1, STARD9, STAT4, STAT5B, STMN3, STON1-GTF2A1L, SUCLG1, SUGCT, SYDE2, TAC3, TACC3, TAF4B, TAFA2, TANGO6, TAPBPL, TARS3, TAS1R3, TATDN3, TBC1D10A, TBC1D3F, TBX2, TCAP, TCEA2, TCEAL7, TDRD1, TDRD15, TET3, THBS1, THEMIS2, THRAP3, THSD1, TIAM1, TIMM10, TIMM23, TKTL2, TM6SF1, TMCO1, TMED9, TMEM123, TMEM126B, TMEM131, TMEM132B, TMEM134, TMEM144, TMEM170A, TMEM201, TMEM255B, TMEM266, TMEM39B, TMEM86B, TMEM91, TMT1B, TNFRSF10D, TNFRSF14, TOM1L1, TOMM40L, TOP1, TOX, TPD52L2, TPMT, TPP1, TPRG1, TRAF3, TRAF3IP2, TRAF5, TRAPPC6A, TRAT1, TREX1, TRIP4, TRMT112, TRMT61A, TSPOAP1, TSPYL2, TTBK2, TTC12, TTC21A, TTC3, TTC8, TTLL7, TTYH1, TUBA1A, TUBB6, TUBGCP3, TUT4, TXLNA, TXLNB, TXN2, TXNDC9, TXNRD1, UBE2A, UBE2E3, UBE2QL1, UBL5, UBXN2B, UCP2, UFL1, UNC13C, UNC5B, UNK, USP14, USP35, USP48, USPL1, UTF1, UTRN, VDAC3, VEGFC, VENTX, VEPH1, VGLL4, VLDLR, VNN1, VPS26A, VRK2, VWA1, WARS2, WASHC5, WBP1, WDR25, WDR45B, WNT8A, XIRP2, XKR3, XPC, XYLT1, YEATS2, YJEFN3, YPEL1, ZAP70, ZBTB10, ZBTB20, ZBTB24, ZBTB25, ZBTB46, ZBTB49, ZCCHC17, ZCWPW1, ZDHHC5, ZFP1, ZFP2, ZNF141, ZNF280B, ZNF333, ZNF34, ZNF394, ZNF396, ZNF428, ZNF492, ZNF496, ZNF511, ZNF525, ZNF551, ZNF552, ZNF565, ZNF577, ZNF618, ZNF624, ZNF652, ZNF658, ZNF66, ZNF683, ZNF71, ZNF726, ZNF775, ZNF804A, ZNF823, ZNF827, ZNF836, ZNF853, ZNF862, ZNF880, ZNF91, ZSCAN25, ZW10
Column: advancesADV2021004962-suppl2.xlsx-ST11-Unnamed_1
Caption: Click here for additional data file

Genes (6): CD6, GLI2, IL1R1, INSR, ST18, ZNF773
Column: advancesADV2021004962-suppl2.xlsx-ST13-Unnamed_2
Caption: Click here for additional data file

Genes (393): AARS1, ABCC5, ABHD17B, ACSL4, ADAP2, ADGRF3, ADGRG6, AEBP2, AKAP12, ALDH1A3, ALG2, ANKLE1, ANKRD49, ARFIP1, ARHGEF10L, ARL15, ASB7, ASB8, ATP6V1G2, AURKB, B3GAT1, B3GAT2, BBIP1, BCL11B, BEND7, BEST3, BEST4, BHLHA15, BLCAP, BOLA1, BSDC1, BTBD3, C11orf24, C19orf18, C1orf50, C3orf62, CABLES2, CACNA2D1, CADPS2, CALHM5, CAMK2A, CAMK4, CAPN13, CCDC116, CCNC, CCNF, CCNG1, CD1E, CD247, CD300C, CD300LB, CD3E, CD5, CD6, CD8A, CD8B, CDCA3, CDH7, CDS2, CDV3, CEP170, CEP250, CEP72, CFAP43, CFAP91, CIAO2B, CIRBP, COG4, COIL, COPS4, COQ7, COX17, CR1, CRB2, CRYBG1, CSMD3, CTH, CTNNBIP1, CTRL, CUL5, CXCL14, CYP2C18, DCAF16, DHPS, DHX16, DHX34, DHX35, DIS3L2, DNMT1, DPEP1, DPM2, DUSP11, DYRK2, E2F3, EAPP, EOMES, EPHA1, ERGIC1, ERGIC3, ERV3-1, ESCO1, ESPL1, EVI5L, FAF2, FAM229A, FBXL3, FBXO25, FBXO28, FBXO36, FBXO45, FBXO48, FCER2, FEM1B, FEZ1, FGF2, FGFBP2, FGL2, FHIP2A, FKBP15, FLCN, FRMPD3, FRY, GABPB2, GALNT11, GAREM1, GATA3, GBA1, GBP5, GDAP2, GLS2, GMFB, GMPPA, GNB4, GNLY, GORASP2, GP1BA, GPR107, GPR68, GRK7, GSR, GTF2A1, GZMA, GZMH, GZMK, GZMM, H2AX, H3C15, HECTD1, HPN, HSD11B1, HSPA1A, HSPH1, ICAM2, ICAM3, ICE1, IGSF6, IKZF3, IKZF5, IL2RB, IL32, INSR, IQGAP3, ISG15, ITGA7, ITK, IVNS1ABP, JAK2, JAKMIP1, KCNG1, KCNJ8, KCTD10, KIF18B, KIF19, KIF23, KIR2DL4, KLHL20, KLHL24, KLRB1, KLRC1, KRT72, KRT73, KRTCAP3, LAG3, LCK, LIPE, LRIG1, LRIT3, LRRC45, LSG1, LTV1, LY6G6F, MAPKAPK5, MARCHF1, MCC, METTL1, METTL25B, MFAP2, MID1IP1, MIPOL1, MPDZ, MPEG1, MREG, MRPL20, MRPL33, MRPL53, MS4A6A, MSL2, MTPAP, MYO1A, N4BP1, NAA30, NAIP, NCEH1, NCK1, NIPSNAP2, NOAZFP, NR2C1, NUDT17, NUDT3, NXPE3, ORMDL3, OSTF1, OSTM1, OTUD3, OVGP1, P2RY12, PAFAH1B2, PAIP1, PANK4, PARM1, PARP6, PCDH17, PEBP1, PEX13, PFDN6, PLXDC1, PNP, POLR3F, POP5, POTEF, PPP1R11, PPP2R2B, PPP4R1, PREB, PRICKLE2, PRKAB2, PRRC1, PSTPIP2, QNG1, RAB6C, RANBP2, RANBP6, RBAK, RBM3, RBMXL1, RCC1, RECQL5, REST, RET, RGS18, RHOBTB2, RHPN2, RMC1, RMDN2, RMP64, RNASE6, RNF103, RORA, RP1L1, RPP14, RPP25, RRM2, RTF1, RTL3, S1PR5, SAMD3, SCAF8, SCIMP, SEC23B, SEPSECS, SEPTIN1, SH3GLB1, SHANK3, SLC1A4, SLC25A11, SLC25A19, SLC66A1, SMARCD1, SMARCE1, SMIM17, SNTB1, SOCS5, SPECC1, SPHK2, SPRYD3, SRSF7, ST6GALNAC6, STK35, STOML1, SYPL1, SYT17, TAB1, TACC3, TADA1, TAF5L, TANGO2, TAPT1, TAS2R60, TASL, TBL2, TBX21, TEDC1, TEX12, TEX15, TFG, TGFBR1, TGFBR3, TGFBRAP1, THAP2, THAP9, THEMIS, THTPA, TIFAB, TIMM8B, TLK2, TLR7, TMEM116, TMEM219, TMEM87A, TMPRSS3, TNFAIP6, TNFRSF13B, TNFSF15, TOMM20, TOR1AIP2, TPH1, TRHDE, TRIM13, TRMT112, TSLIG1, TTC36, UBE2C, UBE2G1, UBE2J2, UTP15, VIP, WASF3, WDR43, WDR47, WDR53, XCL1, YY1, ZBED4, ZBTB26, ZBTB34, ZBTB39, ZBTB49, ZBTB5, ZBTB8A, ZFP1, ZKSCAN2, ZNF101, ZNF107, ZNF134, ZNF143, ZNF18, ZNF266, ZNF304, ZNF35, ZNF350, ZNF395, ZNF416, ZNF426, ZNF430, ZNF431, ZNF436, ZNF468, ZNF529, ZNF552, ZNF557, ZNF570, ZNF624, ZNF627, ZNF669, ZNF683, ZNF684, ZNF699, ZNF736, ZNF738, ZNF766, ZNF773, ZNF776, ZXDB
Column: advancesADV2021004962-suppl2.xlsx-ST14-Supplemental_Table_14_DEGs_between_patient-matched_diagnosis_and_relapse_samples
Caption: Click here for additional data file

Genes (398): AARS1, ABCC5, ABHD17B, ACSL4, ADAP2, ADGRF3, ADGRG6, AEBP2, AKAP12, ALDH1A3, ALG2, ANKLE1, ANKRD49, ARFIP1, ARHGEF10L, ARL15, ASB7, ASB8, ATP6V1G2, AURKB, B3GAT1, B3GAT2, BBIP1, BCL11B, BEND7, BEST3, BEST4, BHLHA15, BLCAP, BOLA1, BSDC1, BTBD3, C11orf24, C19orf18, C1orf50, C3orf62, CABLES2, CACNA2D1, CADPS2, CALHM5, CAMK2A, CAMK4, CAPN13, CCDC116, CCNC, CCNF, CCNG1, CD1E, CD247, CD300C, CD300LB, CD3E, CD5, CD6, CD8A, CD8B, CDCA3, CDH7, CDS2, CDV3, CEP170, CEP250, CEP72, CFAP43, CFAP91, CIAO2B, CIRBP, COG4, COIL, COPS4, COQ7, COX17, CR1, CRB2, CRYBG1, CSMD3, CTH, CTNNBIP1, CTRL, CUL5, CXCL14, CYP2C18, DCAF16, DHPS, DHX16, DHX34, DHX35, DIS3L2, DNMT1, DPEP1, DPM2, DUSP11, DYRK2, E2F3, EAPP, EOMES, EPHA1, ERGIC1, ERGIC3, ERV3-1, ESCO1, ESPL1, EVI5L, FAF2, FAM229A, FBXL3, FBXO25, FBXO28, FBXO36, FBXO45, FBXO48, FCER2, FEM1B, FEZ1, FGF2, FGFBP2, FGL2, FHIP2A, FKBP15, FLCN, FRMPD3, FRY, GABPB2, GALNT11, GAREM1, GATA3, GBA1, GBP5, GDAP2, GLS2, GMFB, GMPPA, GNB4, GNLY, GORASP2, GP1BA, GPR107, GPR68, GRK7, GSR, GTF2A1, GZMA, GZMH, GZMK, GZMM, H2AC12, H2AC14, H2AC17, H2AX, H2BC14, H3C15, H3C3, HECTD1, HPN, HSD11B1, HSPA1A, HSPH1, ICAM2, ICAM3, ICE1, IGSF6, IKZF3, IKZF5, IL2RB, IL32, INSR, IQGAP3, ISG15, ITGA7, ITK, IVNS1ABP, JAK2, JAKMIP1, KCNG1, KCNJ8, KCTD10, KIF18B, KIF19, KIF23, KIR2DL4, KLHL20, KLHL24, KLRB1, KLRC1, KRT72, KRT73, KRTCAP3, LAG3, LCK, LIPE, LRIG1, LRIT3, LRRC45, LSG1, LTV1, LY6G6F, MAPKAPK5, MARCHF1, MCC, METTL1, METTL25B, MFAP2, MID1IP1, MIPOL1, MPDZ, MPEG1, MREG, MRPL20, MRPL33, MRPL53, MS4A6A, MSL2, MTPAP, MYO1A, N4BP1, NAA30, NAIP, NCEH1, NCK1, NIPSNAP2, NOAZFP, NR2C1, NUDT17, NUDT3, NXPE3, ORMDL3, OSTF1, OSTM1, OTUD3, OVGP1, P2RY12, PAFAH1B2, PAIP1, PANK4, PARM1, PARP6, PCDH17, PEBP1, PEX13, PFDN6, PLXDC1, PNP, POLR3F, POP5, POTEF, PPP1R11, PPP2R2B, PPP4R1, PREB, PRICKLE2, PRKAB2, PRRC1, PSTPIP2, QNG1, RAB6C, RANBP2, RANBP6, RBAK, RBM3, RBMXL1, RCC1, RECQL5, REST, RET, RGS18, RHOBTB2, RHPN2, RMC1, RMDN2, RMP64, RNASE6, RNF103, RORA, RP1L1, RPP14, RPP25, RRM2, RTF1, RTL3, S1PR5, SAMD3, SCAF8, SCIMP, SEC23B, SEPSECS, SEPTIN1, SH3GLB1, SHANK3, SLC1A4, SLC25A11, SLC25A19, SLC66A1, SMARCD1, SMARCE1, SMIM17, SNTB1, SOCS5, SPECC1, SPHK2, SPRYD3, SRSF7, ST6GALNAC6, STK35, STOML1, SYPL1, SYT17, TAB1, TACC3, TADA1, TAF5L, TANGO2, TAPT1, TAS2R60, TASL, TBL2, TBX21, TEDC1, TEX12, TEX15, TFG, TGFBR1, TGFBR3, TGFBRAP1, THAP2, THAP9, THEMIS, THTPA, TIFAB, TIMM8B, TLK2, TLR7, TMEM116, TMEM219, TMEM87A, TMPRSS3, TNFAIP6, TNFRSF13B, TNFSF15, TOMM20, TOR1AIP2, TPH1, TRHDE, TRIM13, TRMT112, TSLIG1, TTC36, UBE2C, UBE2G1, UBE2J2, UTP15, VIP, WASF3, WDR43, WDR47, WDR53, XCL1, YY1, ZBED4, ZBTB26, ZBTB34, ZBTB39, ZBTB49, ZBTB5, ZBTB8A, ZFP1, ZKSCAN2, ZNF101, ZNF107, ZNF134, ZNF143, ZNF18, ZNF266, ZNF304, ZNF35, ZNF350, ZNF395, ZNF416, ZNF426, ZNF430, ZNF431, ZNF436, ZNF468, ZNF529, ZNF552, ZNF557, ZNF570, ZNF624, ZNF627, ZNF669, ZNF683, ZNF684, ZNF699, ZNF736, ZNF738, ZNF766, ZNF773, ZNF776, ZXDB
Column: advancesADV2021004962-suppl2.xlsx-ST14-Unnamed_1
Caption: Click here for additional data file

Genes (200): ABHD12, ACSF2, AGBL3, ALPK2, AMOTL1, APOBEC3A, AQP11, ARID3A, ARMCX6, ARSB, ATF2, ATP1A1, BLMH, BLOC1S1, BMS1, BPI, BRF1, BTBD3, C18orf32, C4BPB, CALM1, CALN1, CAPN11, CAPN14, CCDC74A, CEACAM8, CEBPB, CELA1, CFAP68, CHD1L, CHD4, CKAP4, CLC, CNGA4, CNNM1, CNOT12, CNST, COBL, COL17A1, COMMD3, COX11, COX17, CR1, CSPP1, CYP27A1, DAPK1, DEFA3, DENND1A, DENND4B, DIO2, DNASE1L2, DOK4, DPEP1, DPH1, EBPL, ECPAS, EHD1, ELOVL3, ELP2, ENOX1, ERN1, F2RL2, FAM171A2, FAM222A, FBXL2, FBXW9, FHIP1B, FOLR3, FOXJ2, FYB1, FZD6, GLS, GNAL, GNG5, GPBAR1, GRAMD2A, GRK6, HEY1, HK3, HMHB1, IL9R, IMPDH2, INSR, ISG20L2, ITPK1, JCAD, KATNAL2, KCNE1, KDM1A, LRBA, LYVE1, MAP3K13, MAPKBP1, MAPRE3, MARCHF4, MARK2, MAST3, MCEMP1, MCOLN1, MGAM, MLH3, MMS19, MPC1, MREG, MRPL46, MTA1, MTF1, MYL6B, NCOA1, NFATC4, NIPSNAP1, OR2L2, OSBPL9, OSTM1, PAFAH1B3, PCBP1, PCDHB10, PCDHB13, PCDHB14, PCDHGA7, PCGF5, PCOLCE2, PDZD2, PENK, PGBD1, PGLYRP1, PHF2, PHYHIP, PID1, PILRA, PJVK, PLAC1, PNPLA1, PNPLA2, POLE4, PPAT, PPFIBP1, PTGDS, PTK6, PTPN13, RAB26, RAB6A, RAG2, RAPGEF3, RETN, RHBDF2, RNPEPL1, RPGRIP1, RPUSD4, S100A8, SBNO2, SEMA4G, SFT2D1, SHANK3, SIX4, SLC11A1, SLC36A1, SLC49A4, SMNDC1, SNX18, SOX4, SPATS2, SPPL2A, STARD3, STPG3, STT3B, TADA2B, TCFL5, TEKT1, TIE1, TMEM132B, TMEM178A, TMEM255B, TRIM37, TRIT1, TRMT61B, TTC4, TUB, TUBB4B, UPF3B, USB1, USP51, WASF2, WBP2, WDR75, WIPI1, WWP2, ZBTB7A, ZBTB7B, ZC4H2, ZDHHC12, ZDHHC5, ZDHHC7, ZFAND5, ZNF385B, ZNF423, ZNF512B, ZNF555, ZNF789, ZRANB3
Column: advancesADV2021004962-suppl2.xlsx-ST14-Unnamed_8
Caption: Click here for additional data file

Genes (203): ABHD12, ACSF2, AGBL3, AKR1C8, ALPK2, AMOTL1, APOBEC3A, AQP11, ARID3A, ARMCX6, ARSB, ATF2, ATP1A1, BLMH, BLOC1S1, BMS1, BPI, BRF1, BTBD3, C18orf32, C4BPB, CALM1, CALN1, CAPN11, CAPN14, CCDC74A, CEACAM8, CEBPB, CELA1, CFAP68, CHD1L, CHD4, CKAP4, CLC, CNGA4, CNNM1, CNOT12, CNST, COBL, COL17A1, COMMD3, COX11, COX17, CR1, CSPP1, CYP27A1, DAPK1, DEFA3, DENND1A, DENND4B, DIO2, DNASE1L2, DOK4, DPEP1, DPH1, EBPL, ECPAS, EHD1, ELOVL3, ELP2, ENOX1, ERN1, F2RL2, FAM171A2, FAM222A, FBXL2, FBXW9, FHIP1B, FOLR3, FOXJ2, FYB1, FZD6, GLS, GNAL, GNG5, GPBAR1, GRAMD2A, GRK6, HEY1, HK3, HMHB1, IL9R, IMPDH2, INSR, ISG20L2, ITPK1, JCAD, KATNAL2, KCNE1, KDM1A, LRBA, LYVE1, MAP3K13, MAPKBP1, MAPRE3, MARCHF4, MARK2, MAST3, MCEMP1, MCOLN1, MGAM, MLH3, MMS19, MPC1, MREG, MRPL46, MTA1, MTF1, MYL6B, NCOA1, NFATC4, NIPSNAP1, OR13C5, OR2L2, OSBPL9, OSTM1, PAFAH1B3, PCBP1, PCDHB10, PCDHB13, PCDHB14, PCDHGA7, PCGF5, PCOLCE2, PDZD2, PENK, PGBD1, PGLYRP1, PHF2, PHYHIP, PID1, PILRA, PJVK, PLAC1, PNPLA1, PNPLA2, POLE4, PPAT, PPFIBP1, PTGDS, PTK6, PTPN13, RAB26, RAB6A, RAG2, RAPGEF3, RETN, RHBDF2, RNPEPL1, RPGRIP1, RPUSD4, S100A8, SBNO2, SEMA4G, SFT2D1, SHANK3, SIX4, SLC11A1, SLC36A1, SLC49A4, SMNDC1, SNX18, SOX4, SPATS2, SPPL2A, STARD3, STPG3, STT3B, TADA2B, TCFL5, TEKT1, TIE1, TMEM132B, TMEM178A, TMEM185A, TMEM255B, TRIM37, TRIT1, TRMT61B, TTC4, TUB, TUBB4B, UPF3B, USB1, USP51, WASF2, WBP2, WDR75, WIPI1, WWP2, ZBTB7A, ZBTB7B, ZC4H2, ZDHHC12, ZDHHC5, ZDHHC7, ZFAND5, ZNF385B, ZNF423, ZNF512B, ZNF555, ZNF789, ZRANB3
Column: advancesADV2021004962-suppl2.xlsx-ST14-Unnamed_9
Caption: Click here for additional data file

Paper: PMC8753201 (part 2 of 2)
